Paper: PMC3662773
Gene lists read by software from the paper's tables and supplementary files (Rummagene). Names were converted to human gene symbols, whatever the organism studied; row order is not kept.

Column: pone.0063334.pdf-7-Gene
Genes (12): MT-ATP6, MT-ATP8, MT-CO1, MT-CO2, MT-CO3, MT-ND1, MT-ND2, MT-ND3, MT-ND4, MT-ND4L, MT-ND5, MT-ND6
